Paper: PMC8670029
Source: Rummagene, which extracts columns of genes from supplementary tables. Genes are given as human symbols even where the study used another organism, and not in the table's order.

Column: 12935_2021_2384_MOESM5_ESM.docx-0-Primer_Symbol
Caption: used to culture the cells. And all cells were cultured at 37 ℃ with **5**  Additional file 5: Table S2. Primer information
Genes (5): AIM2 CASP5 GAPDH GZMB NOD2

Column: 12935_2021_2384_MOESM4_ESM.xlsx-Sheet1-Genes
Caption: as well as the corresponding clinical features from TCGA database (https://portal.gdc.cancer.gov/) were obtained. The GSE**4**  Additional file 4: Table S1. The list of pyroptosis related genes
Genes (36): AIM2 CASP1 CASP3 CASP4 CASP5 CASP6 CASP8 CASP9 ELANE GPX4 GSDMA GSDMB GSDMC GSDMD GSDME GZMA GZMB HMGB1 IL18 IL1B IL6 NLRC4 NLRP1 NLRP2 NLRP3 NLRP6 NLRP7 NOD1 NOD2 PJVK PLCG1 PRKACA PYCARD SCAF11 TIRAP TNF
